Gene lists read by software from the paper's tables and supplementary files (Rummagene). Names were converted to human gene symbols, whatever the organism studied; row order is not kept.

Genes (13): PLAC8 C4A C2 NUCLEOLIN TBL1XR1 C9 C3 C12orf57 C5 C7 C6 SUPT20H BBS9
Column: NIHMS1795270-supplement-SupplementaryData.xlsx-Supp_DS3-Unnamed_1
Caption: The e-Xtra logo stands for “electronic extra” and indicates there are **supplementary materials**

Paper: PMC9048145
